Paper: PMC9055702 (part 1 of 3)
Gene lists read by software from the paper's tables and supplementary files (Rummagene). Names were converted to human gene symbols, whatever the organism studied; row order is not kept.

Column: 13046_2022_2367_MOESM2_ESM.xlsx-Tab2-List_of_the_primers_used_in_this_study
Caption: Cell lines were obtained from different sources including: DSMZ (KELLY, LAN-5, CHP-**1**)  Additional file 2
Genes (20): ADORA1, AKT1S1, AKT2, CRABP1, CRABP2, E2F1, EIF4EBP1, ELMO1, IGF1R, LARP1, MLST8, NRCAM, ODC1, RPTOR, SKP2, SLC1A5, SLC38A5, SLC7A5, STRADA, TFDP1

Column: 13046_2022_2367_MOESM2_ESM.xlsx-Tab5-Differentation_signature
Caption: Cell lines were obtained from different sources including: DSMZ (KELLY, LAN-5, CHP-**1**)  Additional file 2
Genes (1551): AAK1, ABHD6, ABL1, ABL2, ABT1, ACSL4, ADAM22, ADAMTS1, ADCY1, ADCY6, ADCYAP1, ADGRB1, ADGRB2, ADGRB3, ADGRG1, ADGRL1, ADGRL3, ADM, ADNP, ADNP2, ADORA1, ADRA2B, ADRA2C, AFG3L2, AGER, AGRN, AGT, AGTPBP1, AHI1, AIFM1, AKAP5, AKT1, AKT2, ALCAM, ALDH1A2, ALK, ALKBH1, ALS2, AMIGO1, AMIGO2, AMIGO3, ANAPC2, ANK3, ANKRD1, ANKRD27, ANKS1A, ANOS1, ANXA1, ANXA5, AP1S1, AP2M1, AP3D1, APBB1, APBB2, APC, APCDD1, APOA1, APOA4, APOA5, APOD, APOE, APP, ARC, AREG, ARF1, ARF4, ARF6, ARFGEF1, ARHGAP35, ARHGAP4, ARHGDIA, ARHGEF1, ARHGEF10, ARHGEF2, ARK2C, ARL3, ARSB, ARTN, ARX, ASAP1, ASCL1, ASCL2, ASIC2, ASPM, ASTN1, ATAT1, ATCAY, ATF1, ATF5, ATL1, ATOH1, ATP2B2, ATP6V0D1, ATP7A, ATP8A2, ATP8B1, ATXN10, AURKA, AVIL, AXIN1, AXL, AZU1, B2M, B3GNT2, BAG5, BAIAP2, BARHL1, BARHL2, BAX, BBS4, BCAN, BCHE, BCL11A, BCL11B, BCL2, BCL6, BCL6B, BDNF, BECN1, BEND6, BHLHE22, BICDL1, BIN1, BLOC1S1, BLOC1S2, BLOC1S3, BLOC1S4, BLOC1S5, BLOC1S6, BMAL1, BMERB1, BMP2, BMP4, BMP5, BMP6, BMP7, BMPR1A, BMPR1B, BMPR2, BOC, BOK, BRAF, BRINP2, BRINP3, BRSK1, BRSK2, BSN, BTBD3, BTG2, BTG4, BYSL, CABP4, CACNA1A, CAD, CALB1, CALB2, CALCA, CALR, CALU, CAMK1, CAMK1D, CAMK2A, CAMK2B, CAMSAP1, CAMSAP2, CAMSAP3, CAPRIN1, CAPRIN2, CARM1, CASP3, CAV1, CBFA2T2, CBLN1, CBLN2, CCDC66, CCDC88A, CCK, CCKAR, CCL2, CCL3, CCL5, CCR2, CCR4, CCSAP, CD38, CD9, CDC20, CDC42, CDC50A, CDH1, CDH11, CDH2, CDH23, CDH4, CDH8, CDK1, CDK16, CDK5, CDK5R1, CDK5R2, CDK5RAP1, CDK5RAP2, CDK5RAP3, CDK6, CDKL5, CDKN1C, CDKN2C, CDON, CEBPB, CELSR1, CELSR2, CELSR3, CEND1, CEP120, CEP290, CERS2, CFL1, CHAC1, CHD5, CHD7, CHL1, CHN1, CHODL, CHRM1, CHRM2, CHRM3, CHRM4, CHRNA3, CHRNB2, CHST3, CIB1, CIT, CLASP2, CLCF1, CLIC5, CLMN, CLN5, CLN8, CLSTN1, CLSTN2, CLSTN3, CLU, CNGB1, CNP, CNR1, CNTF, CNTN1, CNTN2, CNTN4, CNTN6, CNTNAP1, CNTNAP2, COBL, COL25A1, COL3A1, COPS2, CPEB1, CPEB3, CPLX1, CPLX2, CPNE1, CPNE5, CPNE6, CPNE9, CRABP2, CRB1, CREB1, CRH, CRHBP, CRHR2, CRMP1, CRPPA, CRTAC1, CRTC1, CRX, CSF1, CSF1R, CSK, CSNK1E, CSPG4, CTDSP1, CTF1, CTHRC1, CTNNA1, CTNNA2, CTNNB1, CTNND2, CTTN, CUL4B, CUL7, CUX1, CUX2, CX3CL1, CX3CR1, CXCL12, CXCR4, CYB5D2, CYFIP1, DAB1, DAB2IP, DAG1, DAGLA, DAGLB, DAPK3, DBN1, DBNL, DBX1, DCC, DCDC2, DCHS1, DCLK1, DCLK2, DCT, DCX, DDIT4, DDX6, DGKG, DGKI, DGUOK, DHFR, DICER1, DISC1, DISP3, DIXDC1, DKK1, DLG4, DLL1, DLL3, DLL4, DLX1, DLX2, DLX5, DMD, DMRT3, DMRTA2, DNAAF4, DNAJC5, DNER, DNM2, DNM3, DNMT1, DNMT3A, DNMT3B, DOCK7, DPYSL2, DPYSL3, DPYSL4, DPYSL5, DRAXIN, DRD1, DRD2, DRD3, DRD4, DRD5, DRGX, DSCAM, DSCAML1, DTNBP1, DTX1, DUOXA1, DUSP10, DVL1, DYNC2H1, DYNLL2, DYNLT1, ECM2, ECT2, EDN3, EDNRB, EEF2, EEF2K, EFEMP1, EFHD1, EFNA1, EFNA2, EFNA3, EFNA4, EFNA5, EFNB1, EFNB2, EFNB3, EGF, EGR2, EHD1, EIF2AK4, EIF2B1, EIF2B2, EIF2B3, EIF2B4, EIF2B5, EIF4E, EIF4EBP2, EIF4ENIF1, EIF4G1, ELK1, ELL3, ELP3, EML1, EMX1, EMX2, EN1, EN2, ENAH, ENC1, EOMES, EP300, EPB41L3, EPHA2, EPHA3, EPHA4, EPHA5, EPHA7, EPHA8, EPHB1, EPHB2, EPHB3, EPO, EPOP, EPOR, EPYC, ERBB2, ERBB3, ERBB4, ERCC2, ERCC3, ESR1, ETV1, ETV4, ETV5, EVL, EVX1, EXT1, EYA1, EZH2, EZR, F2, FA2H, FABP7, FAIM2, FARP1, FARP2, FAS, FAT4, FBXO31, FBXO38, FBXO45, FBXW8, FERD3L, FES, FEV, FEZ1, FEZ2, FEZF1, FEZF2, FGF10, FGF13, FGF14, FGF20, FGF5, FGF8, FGFR1, FGFR2, FIG4, FKBP1B, FKBP4, FLOT1, FLRT1, FLRT2, FLRT3, FMN1, FMOD, FMR1, FN1, FOLR1, FOXA1, FOXA2, FOXB1, FOXD1, FOXN4, FOXO6, FRMD7, FRS2, FRY, FRYL, FSCN2, FSTL3, FSTL4, FUOM, FYN, FZD1, FZD10, FZD2, FZD3, FZD4, FZD5, FZD7, FZD8, FZD9, GABRA5, GABRB1, GABRB2, GABRB3, GAK, GALR2, GAP43, GAS6, GATA2, GATA3, GBA2, GBX1, GBX2, GCM1, GDF11, GDF5, GDF6, GDF7, GDI1, GDNF, GDPD5, GFAP, GFI1, GFRA3, GHRH, GHRL, GIGYF2, GIP, GIPC1, GJA1, GLDN, GLI1, GLI2, GLI3, GLUL, GNAO1, GNAQ, GNAT1, GNAT2, GNGT1, GNRH1, GOLGA4, GORASP1, GOT1, GP5, GPC1, GPC2, GPER1, GPM6A, GPR173, GPR37L1, GPRASP3, GPRC5B, GPRIN1, GRB2, GRIA1, GRIA3, GRIA4, GRID2, GRID2IP, GRIK2, GRIK3, GRIK5, GRIN1, GRIN2A, GRIN3A, GRIP1, GRM5, GRN, GRXCR1, GSDME, GSK3B, GSN, GSTP1, GSX1, GSX2, HAND2, HAP1, HCN1, HCN3, HDAC10, HDAC11, HDAC2, HDAC5, HDAC7, HDAC9, HDGFL3, HELT, HERC1, HES1, HES3, HES5, HEXB, HEY2, HEYL, HGF, HHIP, HIF1A, HIPK1, HIPK2, HMBS, HMG20A, HMG20B, HMGB1, HMGB2, HNRNPK, HNRNPR, HOOK3, HOXA2, HOXB3, HOXC10, HOXC8, HOXD1, HOXD10, HOXD3, HOXD9, HPRT1, HRAS, HRH1, HRH2, HS6ST1, HSP90AA1, HTRA2, ID1, ID2, ID3, ID4, IER2, IFNG, IFRD1, IFT140, IFT172, IFT20, IGSF9, IKBKB, IL1B, IL1RAPL1, IL2, IL6, IL6ST, ILK, IMPACT, INHBA, INPP5E, INPP5F, INPP5J, INSM1, IQGAP1, IRX3, IRX5, ISL1, ISL2, ISLR2, IST1, ITGA1, ITGA2, ITGA3, ITGB1, ITM2C, ITPKA, ITPR3, ITSN2, JAG1, JAG2, JAK2, JAM3, JPH3, JPH4, JUN, KANK1, KAT2B, KATNA1, KATNB1, KCNA1, KCNA2, KCNA6, KCNAB2, KCNB1, KCNC2, KCNC4, KCNIP2, KCNIP3, KCNJ10, KCNK2, KCTD11, KEL, KERA, KIAA0319, KIDINS220, KIF13B, KIF17, KIF20B, KIF26A, KIF26B, KIF3A, KIF5A, KIF5B, KIF5C, KIRREL3, KIT, KLF15, KLF4, KLF7, KLHL1, KLK6, KLK8, KMT2A, KNDC1, KRAS, L1CAM, LAMA2, LAMB1, LAMB2, LAMC3, LBX1, LDB1, LEF1, LEMD2, LEP, LGALS1, LGI1, LGI4, LHFPL5, LHX1, LHX2, LHX3, LHX4, LHX5, LHX6, LHX8, LHX9, LIF, LIFR, LIG4, LIMK1, LIN28A, LINGO1, LINGO2, LINGO3, LINGO4, LLGL1, LLGL2, LMO4, LMX1A, LMX1B, LPAR1, LPAR3, LRFN1, LRFN2, LRFN3, LRFN4, LRFN5, LRP1, LRP4, LRP6, LRP8, LRRC24, LRRC38, LRRC4B, LRRC4C, LRRC55, LRRC7, LRRC70, LRRK2, LRRN1, LRRN2, LRRN3, LRRTM1, LRRTM2, LRRTM3, LRTM1, LRTM2, LRTOMT, LSM1, LST1, LTA, LTK, LUM, LYN, LZTS1, MACF1, MACO1, MAG, MAGI2, MAN2A1, MAP1B, MAP1S, MAP2, MAP2K1, MAP2K2, MAP4, MAP6, MAPK1, MAPK3, MAPK8IP2, MAPK8IP3, MAPK9, MAPT, MARCKS, MARK1, MARK2, MATN2, MBD1, MBOAT7, MBP, MCF2, MCOLN3, MDGA1, MDGA2, MECP2, MED1, MED12, MEF2A, MEF2C, MEGF8, MEIS1, MESP1, METRN, MFRP, MIB1, MICALL1, MICALL2, MINK1, MKS1, MMD, MMD2, MME, MMP14, MMP24, MNX1, MOB2, MT3, MTCH1, MTMR2, MTOR, MTPN, MTR, MUL1, MXRA8, MYCL, MYCN, MYEF2, MYH10, MYO7A, MYOC, MYRF, NAB1, NAB2, NAGLU, NAP1L2, NAPA, NAV1, NBL1, NCAM1, NCDN, NCK2, NCKIPSD, NCMAP, NCOA1, NCS1, NDE1, NDEL1, NDN, NDNF, NDRG1, NDRG4, NECTIN1, NEDD4, NEDD4L, NEFH, NEFL, NEGR1, NEK3, NEO1, NETO1, NEU1, NEURL1, NEUROD1, NEUROD2, NEUROD4, NEUROG1, NEUROG2, NEUROG3, NF1, NF2, NFASC, NFATC4, NFIB, NGEF, NGF, NGFR, NGRN, NHERF1, NIF3L1, NKD1, NKX2-1, NKX2-2, NKX2-5, NKX2-8, NKX6-1, NKX6-2, NLGN1, NLGN2, NLGN3, NLGN4X, NME1, NMU, NNAT, NOG, NOM1, NOS1, NOTCH1, NOTCH3, NPFF, NPHP4, NPTN, NPTX1, NPY, NR2E1, NR2E3, NR2F2, NR2F6, NR4A2, NR4A3, NRAS, NRBP2, NRCAM, NREP, NRG1, NRG3, NRGN, NRL, NRN1L, NRP1, NRP2, NRTN, NRXN1, NRXN3, NSMF, NTF3, NTF4, NTM, NTN1, NTN3, NTN4, NTNG1, NTNG2, NTRK1, NTRK2, NTRK3, NTS, NTSR1, NUMB, NUMBL, NUP133, NYAP1, NYAP2, OBSL1, OGDH, OGN, OLFM1, OLFM3, OLIG1, OLIG2, OLIG3, OMD, OMG, OMP, ONECUT2, OPA1, OPCML, OPHN1, OPRD1, OPRK1, OPRM1, OR10A4, OR8A1, OTP, OTX2, OXT, OXTR, P2RX3, P2RX4, P2RY1, P2RY12, P2RY2, PACSIN1, PAFAH1B1, PAIP2, PAK1, PAK2, PAK3, PAK4, PALM, PALS1, PAQR3, PARD3, PARD6B, PAX2, PAX6, PAX7, PBX1, PBX3, PCDH12, PCM1, PCP4, PCSK9, PDE6C, PDLIM5, PDYN, PDZD7, PENK, PER2, PEX13, PEX7, PFN2, PHGDH, PHLDA1, PHOX2A, PHOX2B, PICK1, PIGT, PIN1, PITX2, PITX3, PLA2G10, PLAG1, PLK2, PLK5, PLP1, PLPP3, PLPPR4, PLPPR5, PLS3, PLXNA1, PLXNA2, PLXNA3, PLXNA4, PLXNB1, PLXNB2, PLXNB3, PLXNC1, PLXND1, PMP22, PNOC, POLG, POMGNT2, POMK, POSTN, POU3F1, POU3F2, POU3F4, POU4F1, POU4F2, POU4F3, PPARG, PPFIA3, PPP1CC, PPP1R9A, PPP1R9B, PPP2R3A, PPP2R5B, PPP3CA, PPP3CB, PPT1, PQBP1, PRDM1, PRDM12, PRDM13, PRDM16, PRDM6, PRDM8, PRELP, PREX1, PREX2, PRKCH, PRKCI, PRKCQ, PRKCZ, PRKD1, PRKG1, PRKN, PRMT1, PRMT5, PROM1, PROX1, PROX2, PRPF19, PRRX1, PRSS12, PSD, PSEN1, PTCH1, PTEN, PTF1A, PTGER3, PTGER4, PTGS2, PTK2, PTK2B, PTK6, PTK7, PTN, PTPN11, PTPN5, PTPRA, PTPRD, PTPRF, PTPRK, PTPRM, PTPRN, PTPRN2, PTPRO, PTPRR, PTPRZ1, PVALB, RAB10, RAB11A, RAB13, RAB17, RAB21, RAB29, RAB35, RAB3A, RAB3GAP1, RAB5A, RAB7A, RAB8A, RAC1, RAC3, RACGAP1, RANBP9, RAP1A, RAP1GAP, RAP1GAP2, RAP2A, RAPGEF1, RAPGEF2, RAPGEF3, RAPH1, RARA, RARB, RASAL1, RASGRF1, RB1, RBFOX2, RBPJ, RDH13, RELA, RELN, RERE, REST, RET, RETREG3, RGS14, RHEB, RHOA, RIMS1, RIMS2, RIN1, RITA1, RMP64, RND1, RND2, RNF10, RNF112, RNF40, RNF6, ROBO1, ROBO2, ROBO3, ROGDI, ROM1, RORA, RORB, RP1, RP1L1, RPE65, RPGRIP1, RPS6KA5, RRN3, RSPO2, RTN1, RTN4, RTN4R, RTN4RL1, RTN4RL2, RUFY3, RUNX1, RUNX2, RUNX3, RXRA, RYK, S100A6, S100A8, S100A9, S100B, S1PR1, S1PR5, SALL1, SALL3, SARM1, SATB2, SCARF1, SCLT1, SCN1B, SCRG1, SCRIB, SCRT1, SCRT2, SDC2, SDC4, SDCCAG8, SDK1, SDK2, SEC24B, SECISBP2, SEMA3A, SEMA3B, SEMA3C, SEMA3D, SEMA3E, SEMA3F, SEMA3G, SEMA4A, SEMA4B, SEMA4C, SEMA4D, SEMA4F, SEMA4G, SEMA5A, SEMA5B, SEMA6A, SEMA6B, SEMA6C, SEMA6D, SEMA7A, SEPTIN5, SEPTIN6, SERPINE2, SERPINF1, SETX, SEZ6, SF3A2, SFRP1, SFRP2, SGK1, SH3TC2, SHANK1, SHANK2, SHANK3, SHC1, SHH, SHISA6, SHISA7, SHISA8, SHISA9, SHOX2, SHTN1, SIAH1, SIAH2, SIPA1L1, SIRT2, SIX1, SIX3, SIX4, SKI, SKIL, SLC11A2, SLC12A5, SLC17A8, SLC18A2, SLC1A3, SLC24A2, SLC32A1, SLC39A12, SLC45A3, SLC4A10, SLC4A7, SLC6A4, SLC8A2, SLC8A3, SLC9A6, SLIT1, SLIT2, SLIT3, SLITRK1, SLITRK2, SLITRK3, SLITRK4, SLITRK5, SLITRK6, SMAD4, SMARCA1, SMARCC2, SMARCD3, SMARCE1, SMO, SMURF1, SNAP25, SNAP47, SNAPIN, SNCA, SNCB, SNPH, SNW1, SNX3, SOCS7, SOD1, SORCS3, SORL1, SOS1, SOX1, SOX10, SOX11, SOX14, SOX2, SOX3, SOX4, SOX5, SOX6, SOX8, SOX9, SPAG9, SPART, SPAST, SPEN, SPG11, SPHK1, SPINK5, SPINT1, SPOCK1, SPON2, SPP1, SPRY3, SPTA1, SPTAN1, SPTB, SPTBN1, SPTBN2, SPTBN4, SPTBN5, SRCIN1, SRF, SRGAP2, SRGAP2C, SRI, SRPX2, SRRT, SS18L1, SSH1, SSH2, SSH3, STAP1, STAR, STAT3, STAU1, STK11, STK24, STK25, STMN1, STMN2, STMN3, STMN4, STRC, STRN, STX3, STX4, STX6, STXBP1, SUFU, SV2A, SYN1, SYNDIG1, SYNGAP1, SYNGR1, SYP, SYT1, SYT12, SYT16, SYT17, SYT2, SYT3, SYT4, SYT7, SZT2, TAL1, TANC1, TBC1D24, TBCE, TBR1, TBX20, TBX6, TCF12, TCF3, TCF4, TCTN1, TEAD3, TENM2, TENM4, TFAP2A, TGFB1, TGFB2, TGFBR1, TGIF2, TH, THBS2, THBS4, THOC2, THY1, TIAM1, TIMP2, TLE6, TLR4, TLR9, TLX2, TLX3, TMC1, TMEM106B, TNC, TNFRSF12A, TNFRSF21, TNIK, TNN, TNR, TOP2B, TOPORS, TOR1A, TP73, TPBG, TRAPPC4, TRAPPC9, TRIM11, TRIM32, TRIM67, TRPC4, TRPC6, TRPM1, TRPV2, TRPV4, TSKU, TSPAN2, TSPO, TTL, TUBB2B, TUBB3, TULP1, TULP3, TWF2, TWIST1, UBA6, UBB, UBE2V2, UBE4B, UCHL1, UCN, UFL1, UGT8, UHMK1, ULK1, ULK2, ULK4, UNC13A, UNC13B, UNC5A, UNC5B, UNC5C, UNC5D, UNCX, UNK, UQCRQ, USH1G, USH2A, USP21, USP33, USP9X, UST, VAMP1, VAMP2, VAMP7, VANGL2, VAPA, VASP, VAX1, VAX2, VCAN, VCL, VEGFA, VEGFC, VEGFD, VGF, VIM, VLDLR, VSX1, VTI1A, VTN, VWC2, VWC2L, WASF3, WDPCP, WDR1, WDR36, WDR5, WDR62, WDR81, WEE1, WHRN, WNK1, WNT1, WNT10A, WNT10B, WNT11, WNT16, WNT2, WNT2B, WNT3, WNT3A, WNT4, WNT5A, WNT5B, WNT6, WNT7A, WNT7B, WNT8A, WNT8B, WNT9A, WNT9B, XBP1, XK, XRCC2, XRCC5, YAP1, YWHAE, YWHAG, YWHAH, ZC4H2, ZEB1, ZEB2, ZFHX3, ZFYVE27, ZHX2, ZMYND8, ZNF217, ZNF280A, ZNF280B, ZNF280C, ZNF280D, ZNF335, ZNF488, ZNF521, ZNF536, ZPR1, ZSWIM6

Column: 13046_2022_2367_MOESM2_ESM.xlsx-Tab8-list_of_transcription_factor_for_the_GRN
Caption: Cell lines were obtained from different sources including: DSMZ (KELLY, LAN-5, CHP-**1**)  Additional file 2
Genes (376): AFF3, AIRE, ALX1, ARID3B, ASCL1, ATF3, BACH2, BATF, BATF3, BAZ2B, BCL11A, BCL6, BHLHE40, BHLHE41, BMAL1, BMAL2, BNC2, CARF, CASZ1, CCDC169-SOHLH2, CEBPA, CEBPB, CEBPD, CENPA, CPEB1, CREB3L1, CREB3L3, CREB5, CREBRF, CREM, CRX, CSDC2, CSRNP1, CSRNP3, CUX2, DACH1, DBP, DLX5, DLX6, DMRTA2, DUX4, E2F1, E2F2, E2F7, E2F8, EBF1, EGR2, EGR3, ELF4, ELK3, EMX1, EPAS1, ESRRG, ETV1, ETV3, ETV7, FEV, FIGLA, FLI1, FOS, FOSL1, FOSL2, FOXA3, FOXC1, FOXC2, FOXD1, FOXL1, FOXM1, FOXN3, FOXN4, FOXO1, FOXO3, FOXO6, GATA2, GATA3, GATA4, GATAD2B, GBX2, GLI2, GLI4, GLIS3, GRHL1, GTF2IRD2B, HAND1, HAND2, HBP1, HES4, HES6, HEY1, HIC1, HIVEP3, HLF, HLX, HMBOX1, HMGA1, HMGA2, HMGB2, HNF4G, HOXB2, HOXB3, HOXC10, HOXD1, HOXD10, HOXD11, HOXD13, HOXD3, HOXD4, HOXD8, HOXD9, HSF4, ID1, ID2, ID4, INSM2, IRF1, IRF6, IRF9, IRX3, IRX5, ISL1, JARID2, JAZF1, JUN, KIAA1549, KLF1, KLF10, KLF11, KLF12, KLF13, KLF15, KLF2, KLF4, KLF6, KLF7, KLF9, L3MBTL1, L3MBTL3, L3MBTL4, LEF1, LHX8, LHX9, LIN28B, LYAR, LYL1, MAFB, MECOM, MEF2C, MEIS1, MESP1, MITF, MLXIPL, MSC, MSX1, MSX2, MXD4, MXI1, MYB, MYBL1, MYBL2, MYC, MYCL, MYCN, MYOG, MYRFL, MYT1, MYT1L, NANOG, NEUROD1, NEUROG2, NFATC2, NFE2L3, NFIB, NFKB2, NHLH2, NPAS2, NPAS3, NR0B1, NR1H2, NR2E1, NR2F1, NR2F2, NR3C1, NR4A2, ONECUT2, OSR1, PARP12, PAX5, PBX1, PEG3, PHOX2A, PHOX2B, PITX3, PLAG1, PLEK, PLSCR1, POU2F1, POU2F2, POU3F2, POU3F3, PPARG, PRDM1, PRDM11, PROX1, PRRX1, PURG, RARB, RARG, RCOR2, RCOR3, RELB, RFX3, RORA, RORB, RREB1, RUNX1, RUNX2, RXRA, SALL4, SATB1, SCRT1, SEBOX, SETDB1, SIX1, SIX3, SIX4, SIX5, SIX6, SMAD1, SMAD3, SMAD9, SOHLH2, SOX11, SOX15, SOX4, SOX7, SOX9, SP100, SP110, SP140L, SP4, SP5, SREBF1, STAT4, TBX18, TBX3, TCF19, TCF4, TCF7L1, TCF7L2, TEAD2, TFAP2B, TFEB, TGIF1, TLX2, TOX, TOX2, TRPS1, TSC22D3, TSHZ1, TSHZ2, TSHZ3, TUB, TWIST2, WDHD1, WT1, YBX2, YBX3, YY2, ZBED5, ZBTB18, ZBTB34, ZBTB37, ZBTB41, ZBTB5, ZFHX3, ZFP14, ZFP2, ZFP3, ZFP36L1, ZFP57, ZFPM2, ZFTA, ZHX2, ZIC1, ZNF10, ZNF107, ZNF117, ZNF124, ZNF141, ZNF205, ZNF208, ZNF229, ZNF232, ZNF233, ZNF235, ZNF248, ZNF251, ZNF257, ZNF273, ZNF280C, ZNF292, ZNF30, ZNF300, ZNF302, ZNF311, ZNF324, ZNF334, ZNF33A, ZNF367, ZNF382, ZNF396, ZNF415, ZNF417, ZNF423, ZNF426, ZNF431, ZNF439, ZNF462, ZNF467, ZNF469, ZNF471, ZNF479, ZNF48, ZNF492, ZNF493, ZNF497, ZNF501, ZNF503, ZNF512, ZNF516, ZNF518A, ZNF519, ZNF521, ZNF536, ZNF540, ZNF544, ZNF554, ZNF560, ZNF572, ZNF575, ZNF580, ZNF606, ZNF607, ZNF608, ZNF649, ZNF658, ZNF662, ZNF669, ZNF670, ZNF675, ZNF677, ZNF678, ZNF680, ZNF681, ZNF682, ZNF687, ZNF695, ZNF704, ZNF708, ZNF711, ZNF713, ZNF718, ZNF74, ZNF763, ZNF780B, ZNF792, ZNF808, ZNF821, ZNF835, ZNF844, ZNF85, ZNF850, ZNF91, ZNF99, ZSCAN18, ZSCAN23

Column: 13046_2022_2367_MOESM2_ESM.xlsx-Tab9-list_of_the_first_top_50_regulon_in_E-MTAB-1781
Caption: Cell lines were obtained from different sources including: DSMZ (KELLY, LAN-5, CHP-**1**)  Additional file 2
Genes (50): ASCL1, BCL6, BNC2, CENPA, CUX2, DLX5, E2F1, E2F7, E2F8, EBF1, ETV1, FOS, FOXM1, FOXO1, HAND2, HMGA1, HMGB2, HOXD10, HOXD3, INSM2, IRF1, IRF9, IRX5, JAZF1, JUN, KLF10, KLF4, LEF1, LYAR, MAFB, MYB, MYBL2, MYC, MYCN, NEUROD1, PEG3, RORA, SALL4, SOX4, TOX2, TRPS1, TSHZ2, ZFPM2, ZNF107, ZNF124, ZNF503, ZNF519, ZNF608, ZNF695, ZNF74

Column: 13046_2022_2367_MOESM2_ESM.xlsx-Tab10-list_of_the_first_top_50_regulon_in_TARGET
Caption: Cell lines were obtained from different sources including: DSMZ (KELLY, LAN-5, CHP-**1**)  Additional file 2
Genes (49): BCL6, BMAL1, CPEB1, CUX2, DACH1, DLX5, EBF1, FLI1, FOXM1, GRHL1, HMGB2, HOXD11, KLF4, LEF1, LHX9, LIN28B, MSC, MYB, MYBL1, MYBL2, MYC, MYCN, NFATC2, NFIB, NR3C1, PEG3, PLEK, RCOR2, RORA, SIX3, SP100, SP110, TCF7L2, TOX, WDHD1, ZFPM2, ZNF124, ZNF229, ZNF280C, ZNF300, ZNF367, ZNF492, ZNF519, ZNF536, ZNF560, ZNF677, ZNF695, ZNF85, ZNF850

Column: 13046_2022_2367_MOESM2_ESM.xlsx-Tab11-list_of_genes_present_in_the_each_regulon; 13046_2022_2367_MOESM2_ESM.xlsx-Tab12-class
Caption: Cell lines were obtained from different sources including: DSMZ (KELLY, LAN-5, CHP-**1**)  Additional file 2
Genes (18): BCL6, CUX2, DLX5, EBF1, FOXM1, HMGB2, KLF4, LEF1, MYB, MYBL2, MYC, MYCN, PEG3, RORA, ZFPM2, ZNF124, ZNF519, ZNF695
